Paper: PMC9057467
Source: Rummagene, which extracts columns of genes from supplementary tables. Genes are given as human symbols even where the study used another organism, and not in the table's order.

Column: RA-010-D0RA08304F.nxml--Compound
Caption: peptide and ester linkage replacements could lead to smaller, stable and more potent inhibitors. **Table 8**  Cooperativity between P3, P2, P1 and P1′ residues and downsizing of optimized SARS-CoV-2 Mpro α-ketoamide and ester inhibitor candidatesaC25C29C30C31C32C33C34
Genes (5): CD82 CKLF POLR3F POLR3G POLR3H
